Paper: PMC5556114
Gene lists read by software from the paper's tables and supplementary files (Rummagene). Names were converted to human gene symbols, whatever the organism studied; row order is not kept.

Column: 41598_2017_8336_MOESM3_ESM.xlsx-Control-VS-LBR19_GeneDiffExpFil-Unnamed_1
Caption: genes when the PBMCs were stimulated with P. aeruginosa phage PNM (Tables S2 and **S3**)  Supplementary Table S3
Genes (1022): A2M, A4GALT, AANAT, ABCA1, ABCC3, ABHD17C, ABL2, ABTB2, ACHE, ACO1, ACOD1, ACOT11, ACP5, ACSL1, ACSL5, ADA, ADAD2, ADAM28, ADAMTS1, ADAMTS14, ADAMTS2, ADAMTSL4, ADAP2, ADCY9, ADGRA2, ADGRB1, ADGRE1, ADGRG3, ADM2, ADORA2A, ADORA3, ADTRP, AGRN, AHRR, AIF1, AK4, AKR1C1, ALCAM, ALDH1A2, ALDH1L2, ALDH2, ALK, ALOX5, ALPK2, AMPD3, ANG, ANXA3, APBB3, APOC1, APOE, APOL4, AQP6, AQP9, ARHGAP18, ARHGAP31, ARHGAP6, ARHGEF10L, ARHGEF17, ARL4A, ARL5B, ARNT2, ARSG, ARTN, ASGR1, ASGR2, ASRGL1, ASS1, ATF3, ATOH8, ATP10B, ATP13A3, ATP1B4, ATP8B4, AVPI1, B3GNT7, BAALC, BASP1, BATF3, BCAT1, BCL2A1, BHLHE40, BLM, BMAL2, BMP6, BTG3, C11orf96, C17orf67, C1QA, C1QC, C1QTNF1, C1orf162, C2CD4A, C2CD4B, C3, C5AR2, CA12, CABLES1, CABP4, CACNA1A, CACNA1G, CACNA2D3, CALCRL, CAMK1, CAMK1G, CARD9, CASP5, CAVIN3, CAVIN4, CBS, CCL17, CCL18, CCL19, CCL20, CCL22, CCL23, CCL24, CCL3, CCL3L1, CCL3L3, CCL4, CCL7, CCM2L, CCND1, CCNE2, CCR1, CCR2, CCR5, CCRL2, CD101, CD109, CD163, CD163L1, CD180, CD1C, CD200, CD274, CD300E, CD300LB, CD34, CD36, CD38, CD48, CD52, CD80, CD82, CD83, CD86, CD9, CD93, CDC20, CDC42EP2, CDC42EP3, CDC42EP5, CDK1, CDKN2B, CEBPA, CEBPE, CEMIP, CEP135, CES1, CFAP46, CFAP73, CFB, CFD, CFP, CH25H, CHAC1, CHI3L1, CHRNA6, CHST13, CHST15, CLDN14, CLDN23, CLDN7, CLDN9, CLEC10A, CLEC1A, CLEC4D, CLEC4E, CLEC4F, CLEC5A, CLEC7A, CLGN, CLMB, CMKLR1, CMPK2, CNKSR3, COCH, COL17A1, COL23A1, COL6A5, COLEC12, CORIN, COTL1, COXFA4L2, COXFA4L3, CPAMD8, CPM, CPNE5, CPXM1, CRACD, CREG1, CRHBP, CRISPLD2, CRLF2, CSF1R, CSF2, CSF2RA, CSF3, CSF3R, CSNK1E, CST3, CSTB, CTH, CTNNBIP1, CTSH, CTSL, CTTNBP2, CXCL1, CXCL13, CXCL16, CXCL2, CXCL3, CXCL6, CXCL8, CXCR6, CYB5D1, CYBB, CYBRD1, CYGB, CYP27A1, CYP27B1, CYP3A5, CYSTM1, DAGLA, DBH, DCANP1, DCBLD1, DCSTAMP, DCUN1D3, DDAH1, DENND1B, DENND5A, DGKE, DHCR24, DHRS9, DLC1, DLEU7, DLGAP3, DLL1, DLL4, DNAAF1, DNER, DOK2, DPEP3, DRAM1, DTX3L, DTX4, DUSP1, DUSP10, DUSP2, DUSP4, DUSP5, DUSP6, DUSP8, DYNLT4, DYRK3, DYSF, DZIP1L, E2F2, E2F7, EBF1, EBI3, EBLN2, ECE1, ECEL1, ECM1, EDN1, EEPD1, EGLN3, EGR1, EGR2, EGR3, EGR4, EHD1, EHD2, EHF, EIF2AK2, ELK1, ELL, ELL2, ELOVL7, ENG, ENHO, ENTPD7, EPHA2, EPHB2, EPHX3, EPSTI1, ERGIC1, ERN1, ETS2, ETV3, ETV3L, ETV7, EZH2, F13A1, F3, FABP5, FAM110B, FAM124A, FAM131C, FAM167A, FAM20A, FAM20C, FBP1, FCAMR, FCER2, FCGR1A, FCGR2B, FCGR2C, FCGR3A, FCGRT, FCN1, FCRL4, FCRL5, FCRL6, FERMT2, FEZ1, FFAR2, FGD4, FGF13, FGF2, FGFBP2, FGL2, FHAD1, FILIP1L, FJX1, FLRT2, FLT1, FLT3, FLVCR2, FMN1, FMNL2, FMO5, FN1, FNDC3B, FNIP2, FOLR3, FOS, FOSB, FOSL1, FOXD4L1, FPR3, FRMD7, FRY, FSD1L, FUCA1, FZD1, G0S2, GADD45B, GAL3ST2, GAPT, GAS7, GASK1B, GATA2, GATM, GBP4, GBP6, GCGR, GCH1, GCKR, GEM, GGT5, GJA1, GJA3, GJB2, GLIS3, GNG4, GPD2, GPER1, GPNMB, GPR137B, GPR157, GPR162, GPR84, GPRC5A, GPX1, GRAMD1A, GRAMD1B, GRAMD2B, GSDME, GSN, HAL, HAS1, HBEGF, HCAR2, HCAR3, HCK, HCRTR1, HDAC9, HELB, HELZ2, HERC6, HES1, HES4, HEY1, HLA-DMA, HLA-DMB, HLA-DRB1, HLA-DRB4, HLX, HMGA2, HNF1B, HOMER2, HOMER3, HPN, HRH1, HRH2, HS3ST3B1, HSD3B7, HTRA1, HTRA3, HYDIN, ICAM1, ICAM4, ICAM5, IDO1, IDO2, IER3, IER5, IER5L, IFI44, IFI44L, IFIH1, IFIT1, IFIT3, IFIT5, IFITM1, IGFN1, IGLON5, IGSF3, IGSF9, IL10, IL12RB2, IL15, IL15RA, IL17RC, IL18BP, IL19, IL1A, IL1B, IL1R2, IL1RN, IL2, IL20, IL23A, IL24, IL2RA, IL36B, IL36G, IL36R, IL36RN, IL6, IL7, INHBA, INSM1, INSRR, IQGAP3, IQSEC2, IRAK2, IRAK3, IRF6, IRF7, IRS2, ISLR, ITGA1, ITGA11, ITGA6, ITGA9, ITGAM, ITGB3, ITGB5, ITGB8, ITIH1, JUN, JUP, KANK1, KCNE1, KCNE3, KCNG1, KCNH4, KCNJ15, KCNJ2, KCNK5, KCNN1, KCP, KCTD12, KDM6B, KIF1A, KIR2DL4, KITLG, KL, KLF10, KLF5, KLHL14, KNDC1, KREMEN1, KRT72, KRT86, L1CAM, LAD1, LAG3, LAMB3, LAMC2, LAMP3, LARP6, LCN10, LCP2, LDLRAD3, LGALS3BP, LGALS9C, LGMN, LHFPL6, LIF, LILRA1, LILRA3, LILRA4, LILRB1, LIMK2, LMNA, LMTK1, LONRF3, LOXL3, LPAR6, LRCH3, LRP1, LRP12, LRRC3, LRRC31, LRRC32, LRRC38, LSS, LST1, LTA, LTA4H, LY6E, LY6K, LY86, LY96, LYN, LYNX1, LYPD3, LYZ, MAFA, MAFB, MAFF, MAMLD1, MAOA, MAP1LC3A, MAP3K4, MAP3K7CL, MAP4K4, MAP7, MARCHF1, MARCHF3, MARCKS, MB21D2, MCEMP1, MCTP1, ME1, MEFV, MEIS3, MERTK, MFSD2A, MGAM, MGLL, MILR1, MITF, MMP1, MMP10, MMP14, MMP2, MMP7, MN1, MNDA, MPEG1, MPO, MPP1, MPZL1, MRC1, MS4A4A, MSANTD3, MSC, MSR1, MT1E, MT1F, MT1G, MT1H, MT1M, MT2A, MTF1, MTHFS, MUCL1, MX1, MYEOV, MYLK, MYO1B, MYO1G, MYO7A, MYO7B, MYOF, NAB1, NAF1, NAMPT, NANOS3, NBL1, NBN, NBPF8, NCCRP1, NCEH1, NCF1, NCF2, NCF4, NCR3, NCR3LG1, NCS1, NDFIP2, NDP, NEDD4, NEDD4L, NEFH, NEU4, NEURL3, NFAM1, NFE2L2, NFKB1, NFKB2, NFKBIA, NFKBIZ, NFXL1, NGFR, NHSL2, NIBAN3, NINJ1, NIPAL4, NKD1, NKX3-1, NLRP3, NME1, NMUR1, NOTCH3, NPC2, NPHS1, NPL, NPR3, NPW, NR4A1, NR4A2, NR4A3, NR6A1, NRG1, NT5DC2, NTSR1, NWD2, NXPH4, OAF, OAS2, OAS3, OLFM1, OLFML2B, OR13A1, OSGIN2, OSM, OSMR, P2RY2, PALM2AKAP2, PANX1, PAPLN, PAPSS2, PAQR5, PARP12, PARP14, PARP9, PAX8, PC, PCSK6, PDCD1LG2, PDE4B, PDGFA, PDGFC, PDLIM4, PEAK3, PECAM1, PGBD5, PHACTR1, PHGDH, PHLDA1, PHLDA2, PIM3, PIR, PKD2L1, PLA2G4A, PLAC8, PLAGL2, PLAT, PLAUR, PLBD1, PLCB1, PLCXD2, PLD1, PLD3, PLD4, PLGRKT, PLK3, PLOD1, PLPP3, PLSCR1, PLXDC2, PMAIP1, PMEPA1, PMFBP1, PNKD, PNPLA1, PNPLA8, PNRC1, PPP1R15A, PPP1R15B, PPP1R3G, PPP4R2, PRDM1, PRL, PROC, PRR16, PRSS23, PRSS36, PSAT1, PSCA, PSTPIP2, PTAFR, PTGES, PTGFRN, PTGIR, PTGS1, PTGS2, PTPRF, PTPRN, PTX3, QPCT, RAB31, RAB37, RAB42, RAB7B, RABGEF1, RADIL, RASAL1, RASD1, RASD2, RASGEF1B, RASGRP3, RASGRP4, RCAN2, RCBTB2, RCSD1, RDX, REL, RETN, RFX8, RGL1, RGL3, RGS1, RGS12, RGS16, RHBDD2, RHBDF2, RHBDL3, RHCG, RHOU, RIPK2, RIPOR3, RNASE1, RNASE4, RNASE6, RND1, RNF135, RNF144B, RNF169, ROS1, RPTOR, RRAD, RTN1, S100A4, S100A6, S100B, S1PR3, SAMD14, SAMD4A, SBSN, SCARA5, SCARB1, SCARF1, SCG5, SCN1B, SCPEP1, SDC2, SDC3, SDS, SEMA3C, SEMA7A, SERPINA1, SERPINB2, SERPINB4, SERPINB7, SERPINB9, SERPIND1, SERPINE1, SERPINF2, SESN2, SFR1, SGIP1, SGMS2, SGPP2, SH3BGRL3, SH3BP4, SH3PXD2B, SHANK3, SHB, SHOX2, SHROOM3, SIAH3, SIGLEC11, SIGLEC14, SIGLEC15, SIGLEC16, SIGLEC5, SIRPB1, SIRPD, SLAMF1, SLAMF7, SLAMF9, SLC16A10, SLC16A6, SLC19A2, SLC1A3, SLC22A1, SLC22A15, SLC23A2, SLC24A3, SLC24A4, SLC25A19, SLC25A37, SLC27A2, SLC29A1, SLC2A6, SLC30A4, SLC36A1, SLC37A2, SLC39A8, SLC41A2, SLC44A1, SLC6A3, SLC6A9, SLC7A1, SLC7A5, SLC7A7, SLC7A8, SLCO2B1, SLCO4A1, SLFN5, SMPDL3A, SMTN, SMTNL1, SNAI1, SNAPC1, SNX10, SNX9, SOCS1, SOCS3, SOD2, SOWAHC, SOX5, SPARC, SPATA18, SPATC1, SPINK1, SPINT1, SPRED3, SPRY2, SPSB1, SPTBN5, SRA1, SRC, SRD5A3, SRFBP1, SRGAP1, SRL, SSTR2, ST3GAL6, ST6GALNAC2, STAB1, STAC, STAC3, STARD8, STC1, STC2, STEAP1, STEAP3, STON2, STRIP2, STX11, SULF2, SUSD6, SYN1, SYNPO, TBC1D16, TBC1D30, TBC1D7, TBC1D9, TBX3, TBX4, TBXAS1, TCEAL9, TCN2, TDRD9, TGFA, TGFBI, TGM5, THBS1, TIFA, TIMP3, TINAGL1, TJP2, TK2, TKTL1, TLR4, TM4SF1, TM4SF19, TMEM119, TMEM132A, TMEM144, TMEM158, TMEM163, TMEM170B, TMEM255B, TMEM38B, TMEM44, TMEM51, TMEM52B, TMEM53, TMEM54, TMEM88, TMT1A, TNC, TNF, TNFAIP2, TNFAIP3, TNFAIP6, TNFRSF10D, TNFRSF11A, TNFRSF21, TNFRSF6B, TNFRSF9, TNFSF15, TNFSF9, TNIP1, TNIP3, TNNI2, TNNT1, TNNT2, TNS1, TOX2, TP53AIP1, TP53INP2, TPST1, TRAF1, TRAF3IP2, TREM2, TRIB3, TRIM22, TRIM36, TRIM56, TRIP10, TRPM2, TRPV4, TSLP, TYROBP, UBTD2, UBXN11, UGCG, ULBP1, UPB1, VAC14, VCAN, VMO1, VSIG4, VWF, WARS1, WLS, WNK2, WNT5A, XAF1, XKR9, YBX3, ZBED2, ZBED3, ZBTB10, ZBTB32, ZC3H12A, ZC3H12C, ZDHHC19, ZFHX2, ZFP36, ZFP92, ZMYND15, ZNF205, ZNF385A, ZNF385C, ZNF462, ZNF467, ZNF683, ZP3, ZSWIM4

Column: 41598_2017_8336_MOESM2_ESM.xlsx-Control-VS-PA573_GeneDiffExpFil-Unnamed_1
Caption: 392 down-regulated genes when the PBMCs were stimulated with P. aeruginosa phage PNM (Tables **S2**)  Supplementary Table S2
Genes (2169): A2M, AANAT, AARS1, ABCA1, ABCA5, ABCC3, ABCC6, ABCD1, ABCG1, ABHD11, ABHD12, ABHD16B, ABHD5, ABHD6, ABLIM1, ABR, ABTB2, ACER3, ACHE, ACKR3, ACOD1, ACOT11, ACOT4, ACP2, ACP5, ACSL6, ACSS2, ACTN1, ACTN2, ACVR1, ACVR1C, ACVRL1, ADAD2, ADAM12, ADAM9, ADAMDEC1, ADAMTS4, ADAMTSL4, ADAP1, ADAP2, ADAT3, ADCY3, ADCY9, ADGRE1, ADGRE2, ADGRE3, ADGRG2, ADGRG3, ADGRG5, ADI1, ADIPOR1, ADM2, ADORA2A, ADORA3, ADRA2B, ADSS2, AFAP1, AGAP3, AGPAT2, AGTRAP, AHRR, AIF1, AJUBA, AK4, AKR1C1, ALDH1A1, ALDH1A2, ALDH1L2, ALDH2, ALDH3B1, ALDH4A1, ALK, ALOX12B, ALOX5, ALPK1, ALPL, AMOTL1, ANG, ANGPTL4, ANK2, ANKEF1, ANKLE1, ANKRD18A, ANKRD22, ANKRD24, ANKRD33B, ANKRD36, ANKRD50, ANO10, ANO7, ANPEP, ANTKMT, ANXA1, ANXA2, ANXA3, ANXA4, AOC2, AOX1, AP1S3, AP2S1, APBA1, APBB3, APCDD1L, APLP2, APOBEC3H, APOBR, APOC1, APOE, APOL2, APOL6, AQP3, ARAP2, ARAP3, ARC, AREG, ARG2, ARHGAP10, ARHGAP18, ARHGAP22, ARHGAP26, ARHGAP32, ARHGAP6, ARHGEF11, ARHGEF17, ARHGEF40, ARL11, ARL5B, ARMC9, ARPC1B, ARPC3, ARPC5, ARRB1, ARRB2, ARRDC4, ARSB, ARSD, ARSG, ARTN, ASAH1, ASF1B, ASGR1, ASGR2, ASPH, ASRGL1, ASS1, ASTL, ATF3, ATG7, ATOSB, ATP10B, ATP10D, ATP1B1, ATP1B3, ATP6AP1, ATP6AP2, ATP6V0A1, ATP6V0B, ATP6V0C, ATP6V0D1, ATP6V1A, ATP6V1B2, ATP6V1F, ATP8B4, ATP9A, AURKA, AURKB, AVEN, AVPI1, AXL, B3GNT4, B3GNT5, B3GNT7, B3GNT8, B4GALT6, B9D2, BAALC, BACE2, BACH1, BACH2, BAIAP2L1, BATF3, BAZ2B, BCAR3, BCKDK, BCL2, BCL2A1, BCL2L1, BCL2L14, BCL2L2, BEST1, BEX5, BHLHE40, BHLHE41, BIRC3, BLM, BLVRB, BMAL2, BMERB1, BMP2, BMP2K, BORCS7, BORCS8, BRCA1, BRI3, BSG, BSPRY, BST1, BTAF1, BTBD19, BTBD3, BTK, BTLA, BTN2A2, BTNL3, C11orf96, C17orf67, C19orf38, C1GALT1C1, C1QA, C1QB, C1QC, C1QTNF1, C1orf122, C1orf162, C2, C20orf204, C2CD4A, C2CD4B, C3AR1, C3orf62, C5AR1, C5AR2, C8orf82, C9, CABLES1, CACNA1A, CACNA1G, CACNA2D4, CACNB2, CALD1, CALHM2, CALR, CAMK1, CAMK1G, CAMK2D, CAMSAP2, CAPG, CAPZA2, CARD19, CARD6, CARD9, CARMIL3, CASZ1, CATIP, CATSPER1, CATSPERE, CAVIN3, CBLN3, CBS, CBX8, CCDC110, CCDC13, CCDC136, CCDC149, CCDC170, CCDC50, CCDC74B, CCDC87, CCDC88A, CCDC9B, CCL17, CCL18, CCL19, CCL2, CCL20, CCL22, CCL24, CCL28, CCL3, CCL3L1, CCL3L3, CCL4, CCL7, CCN2, CCNA1, CCND1, CCNJL, CCR1, CCR2, CCR5, CCR7, CCR8, CD101, CD109, CD14, CD151, CD160, CD163, CD163L1, CD180, CD1C, CD1D, CD200, CD209, CD22, CD274, CD276, CD300C, CD300E, CD300LB, CD300LF, CD33, CD34, CD36, CD38, CD40, CD40LG, CD52, CD63, CD68, CD69, CD70, CD79B, CD80, CD83, CD86, CD9, CD93, CD96, CDA, CDC20, CDC20B, CDC42BPB, CDC42EP2, CDC45, CDCA5, CDCP1, CDHR5, CDK14, CDK2AP1, CDK5, CDK5R1, CDK6, CDKN2A, CDKN2B, CDR2L, CEACAM3, CEACAM4, CEBPA, CEBPB, CEBPD, CEBPE, CEMIP, CEP170, CEP83, CFAP119, CFAP46, CFAP58, CFAP61, CFAP73, CFAP96, CFB, CFD, CFP, CH25H, CHAC1, CHRFAM7A, CHRNA6, CHRNA7, CHST13, CHST15, CHST2, CIITA, CILP2, CKAP4, CKB, CKLF, CLCN1, CLDN11, CLDN14, CLDN23, CLDN7, CLDN9, CLEC10A, CLEC11A, CLEC12A, CLEC12B, CLEC17A, CLEC1A, CLEC4A, CLEC4D, CLEC4F, CLEC5A, CLEC7A, CLIC1, CLIC2, CLIC5, CLMB, CLMN, CLN3, CMKLR1, CMPK2, CMTM4, CMTR1, CNGA1, CNKSR3, COCH, COL17A1, COL1A1, COL23A1, COL27A1, COL4A2, COL6A5, COL7A1, COL8A2, COL9A2, COLEC12, COLGALT1, COMMD4, CORIN, CORO1B, CORO1C, CORO6, COTL1, COX8A, COXFA4L2, COXFA4L3, CPAMD8, CPLX1, CPNE2, CPNE5, CPNE7, CPPED1, CPQ, CPVL, CPXM1, CR2, CRACD, CRACDL, CREB3L1, CREM, CRHBP, CRISPLD2, CRLF2, CRMP1, CRTAM, CSF1, CSF1R, CSF2, CSF2RA, CSF2RB, CSF3, CSF3R, CSRP1, CSRP2, CST3, CST6, CTAGE6, CTH, CTNND1, CTSB, CTSD, CTSL, CTSS, CTSZ, CTTNBP2, CTXN1, CUEDC1, CUX2, CXCL10, CXCL11, CXCL13, CXCL16, CXCL2, CXCL5, CXCL6, CXCL8, CXCL9, CXCR1, CXCR5, CXXC4, CXXC5, CYB561A3, CYB561D2, CYB5D1, CYB5R1, CYB5R4, CYBA, CYBB, CYBRD1, CYFIP1, CYGB, CYP1B1, CYP27A1, CYP27B1, CYP2S1, CYP3A5, CYP7B1, CYS1, CYTH4, CYTL1, DAB2, DAGLA, DAGLB, DAP, DCANP1, DCBLD2, DCLRE1B, DCSTAMP, DDAH2, DDR1, DDX21, DDX60, DEDD2, DEF8, DENND2B, DENND4A, DEPDC7, DGAT2, DHRS3, DHRS9, DHX58, DIXDC1, DLEU7, DLG4, DLL1, DLL4, DMXL2, DNAAF1, DNAAF19, DNAAF9, DNAH17, DNAI3, DNAJB12, DNAJB5, DNAJC5B, DNER, DNMBP, DNMT3B, DOCK1, DOCK4, DOCK5, DOK1, DOK2, DOK3, DOK7, DPEP2, DPEP3, DPYD, DPYSL3, DRAM1, DRC10, DRC12, DRC9, DSC2, DSE, DTHD1, DTX3L, DUOX2, DUOXA2, DUSP10, DUSP2, DUSP23, DUSP4, DUSP5, DUSP6, DUSP8, DYNLL1, DYNLT5, DYRK3, DZIP1L, DZIP3, E2F2, E2F7, EBF1, EBI3, ECE1, ECEL1, ECM1, EDN1, EDN3, EDNRB, EEPD1, EFCAB3, EGLN3, EGR1, EGR3, EGR4, EHD2, EHF, ELL2, ELOVL1, ELOVL7, EMILIN1, EMILIN2, EMP1, EMP3, ENDOD1, ENG, ENHO, ENO4, ENOSF1, ENTHD1, ENTPD2, EPB41L3, EPHA2, EPHB2, EPHX2, EPHX3, EPN2, EPOP, EPSTI1, ERI2, ERMAP, ERMN, ERV3-1, ESAM, ESPL1, ETV3, ETV3L, ETV7, EVA1B, EVC, EVI2B, EVI5, EXOC3, EXOSC4, EZH2, F11R, F3, F8, FAAH2, FABP5, FAM114A1, FAM151B, FAM153A, FAM20A, FAM20C, FAM241A, FAM86B1, FAR1, FARP1, FAS, FASLG, FASN, FAT2, FBLN5, FBN1, FBN2, FBP1, FBXL19, FBXO15, FCAMR, FCAR, FCER1G, FCGBP, FCGR1A, FCGR2A, FCGR2B, FCGR2C, FCGR3A, FCGR3B, FCGRT, FCHO2, FCN1, FCRL3, FCRL4, FCRL5, FCRLB, FERMT2, FERMT3, FES, FEZ1, FEZ2, FFAR3, FGD4, FGD6, FGF11, FGF13, FGF2, FGFBP2, FGL2, FHAD1, FILIP1L, FKBP9, FLOT1, FLRT2, FLT1, FLVCR2, FMN1, FMNL2, FN1, FNBP1L, FNDC11, FNDC3A, FNDC9, FOLR3, FOS, FOSB, FOSL1, FOXD1, FOXD3, FOXD4L1, FOXF1, FOXQ1, FPR1, FPR2, FPR3, FRAT2, FRMD4B, FRMD7, FRY, FSD1L, FSTL3, FTH1, FTL, FUCA1, FUCA2, FUT7, FXYD2, FZD1, FZD2, FZD6, FZD8, G0S2, G6PD, GAA, GAB1, GABPB1, GADD45A, GADD45B, GADD45G, GAL3ST2, GALNT18, GALNT6, GALR2, GAPT, GAREM2, GAS2L1, GAS7, GASK1B, GATA2, GATA6, GBA1, GBGT1, GBP1, GBP2, GBP3, GBP4, GBP5, GBP6, GCA, GCGR, GCH1, GCKR, GCSAM, GDF15, GEM, GFAP, GFI1, GGACT, GGT5, GIPR, GJA3, GJA4, GJB2, GK, GLA, GLB1L, GLB1L3, GLI3, GLIPR2, GLIS3, GLMP, GLRX, GLRX2, GLT1D1, GLTPD2, GLUL, GNA12, GNA15, GNAI2, GNG2, GNG4, GNS, GOLGA6L9, GOLGA8A, GPBAR1, GPC4, GPD1, GPD2, GPER1, GPNMB, GPR161, GPR162, GPR18, GPR55, GPR68, GPRC5A, GPRC5C, GPT2, GPX1, GPX3, GRAMD1A, GRAMD1B, GRAMD2B, GREM1, GREM2, GRIN1, GRK3, GRK7, GRN, GSAP, GSN, GSTA4, GSTT1, GSTZ1, GUCY1B1, GZMB, H1-0, H1-10, H2AB1, H2AC6, H2BC12, H2BC21, H2BC5, H3-3A, HAL, HAPLN3, HAS1, HAVCR1, HBEGF, HCAR2, HCAR3, HCK, HCRTR1, HDAC9, HEATR4, HEATR6, HELZ2, HERC5, HERC6, HES1, HES4, HEXB, HEY1, HEY2, HFE, HHEX, HILPDA, HIP1, HIPK2, HIVEP2, HIVEP3, HK3, HLA-DRB4, HLX, HM13, HMCN1, HMGA2, HMGN5, HMOX1, HMSD, HNF1B, HNMT, HOMER1, HOMER2, HOMER3, HOPX, HOXB5, HOXB9, HPN, HPSE, HRH1, HRH2, HS1BP3, HS3ST1, HSD17B14, HSD17B8, HSD3B7, HTR3A, HTR7, HTRA1, HUWE1, HYAL2, IARS1, ICAM1, ICAM4, ICAM5, ID2, IDO1, IDO2, IER3, IER5L, IFFO1, IFI30, IFI44, IFI44L, IFIH1, IFIT1, IFIT2, IFIT3, IFIT5, IFITM10, IFNG, IFNGR1, IFNGR2, IFTAP, IGF2BP2, IGFBP2, IGFN1, IGLL5, IGLON5, IGSF3, IGSF6, IGSF9, IL10, IL10RB, IL11, IL12B, IL12RB2, IL13, IL13RA1, IL15, IL15RA, IL17A, IL17RB, IL17RC, IL18BP, IL19, IL1A, IL1B, IL1R1, IL1R2, IL1RAP, IL1RN, IL2, IL20, IL21R, IL23A, IL23R, IL24, IL27, IL2RA, IL2RB, IL3, IL33R, IL36G, IL36R, IL36RN, IL3RA, IL4I1, IL4R, IL6, IL7, IMMP2L, IMPA2, INAVA, INHBA, INHBE, INKA1, INKA2, INSM1, INSR, INSRR, IQCH, IQGAP3, IQSEC2, IRAK3, IRF1, IRF4, IRF6, IRF8, ISG15, ISG20, ISLR, ITGA1, ITGA11, ITGA5, ITGA7, ITGA9, ITGAV, ITGAX, ITGB5, ITGB8, ITIH4, ITPRIPL2, ITSN1, JAG1, JAKMIP1, JAKMIP2, JCHAIN, JDP2, JOSD2, JPT1, JUN, JUP, KANK2, KCNC3, KCND1, KCNE3, KCNH8, KCNJ11, KCNJ14, KCNJ15, KCNJ2, KCNK13, KCNK5, KCNN1, KCTD12, KDM6B, KIAA0319, KIAA0930, KICS2, KIF13A, KIF1A, KIF21A, KIF3B, KIFC3, KIR2DL4, KIR2DS4, KIRREL2, KITLG, KLF1, KLF10, KLF5, KLHDC7B, KLHDC9, KLHL10, KLHL14, KLRC1, KLRD1, KRT1, KRT72, KRTAP5-1, KSR1, KYNU, LACC1, LAG3, LAIR1, LAIR2, LAMA2, LAMB2, LAMB3, LAMC1, LAMC2, LAMP3, LAMTOR1, LAPTM4A, LAPTM5, LAX1, LAYN, LCN10, LDHD, LDLRAD3, LEP, LEPROT, LGALS1, LGALS3, LGALS9C, LGMN, LHFPL2, LHFPL6, LILRA1, LILRA2, LILRA3, LILRA4, LILRA5, LILRA6, LILRB1, LILRB2, LILRB3, LILRB4, LILRB5, LIM2, LIMS1, LIN7A, LINGO3, LINGO4, LIPC, LMNA, LMNB1, LMO2, LMTK1, LOXHD1, LOXL3, LPAR1, LPCAT2, LPL, LRG1, LRMDA, LRP1, LRP11, LRP3, LRPAP1, LRRC25, LRRC31, LRRC32, LRRC38, LRRC4, LRRC75B, LRRC8B, LRRK2, LSS, LST1, LTA, LTA4H, LTBP1, LTBP2, LTBR, LXN, LY6K, LY75, LY9, LY96, LYL1, LYNX1, LYRM7, LYRM9, LYST, LYZ, LZTS1, MACC1, MACROH2A1, MAFB, MAFF, MAGIX, MAMDC4, MAMLD1, MAOA, MAP1A, MAP1LC3A, MAP3K20, MAP3K7CL, MAPKAPK3, MAPRE3, MAPT, MARCHF1, MARCHF2, MARCHF3, MARCKSL1, MARCO, MARVELD1, MAST4, MBD2, MBOAT7, MCEMP1, MCOLN1, MCOLN2, MDGA1, ME1, MED11, MEFV, MEGF9, MEIS3, MEP1A, MERTK, MET, METTL25, MFAP3L, MFSD1, MFSD2A, MFSD6L, MGAM, MGST1, MICALL2, MICU3, MILR1, MITF, MKNK1, MKX, MMD, MMP1, MMP10, MMP14, MMP15, MMP19, MMP2, MMP24, MMP28, MMP7, MMP8, MMP9, MNDA, MOB3B, MORN1, MPDU1, MPEG1, MPO, MPP1, MPP2, MPP3, MRAS, MRC1, MRC2, MRNIP, MRPL23, MRPS6, MS4A14, MS4A4A, MS4A6A, MS4A7, MSR1, MSRA, MSRB1, MT1F, MT1H, MT1X, MTCL2, MTHFD1L, MTHFD2, MTMR11, MTR, MTUS1, MUC4, MUCL1, MVB12B, MX1, MXD1, MXRA7, MYBPC3, MYBPH, MYC, MYCL, MYEOV, MYLK4, MYO10, MYO18B, MYO1A, MYO1B, MYO1F, MYO7A, MYO7B, MYOF, N4BP2L1, NAA38, NACAD, NAF1, NAGA, NAGPA, NAIP, NAT1, NAV1, NBL1, NBN, NBPF8, NCAM1, NCCRP1, NCEH1, NCF1, NCF2, NCF4, NCKAP1, NCKAP1L, NCKAP5L, NCOA4, NCOA7, NCR3LG1, NCS1, NDFIP2, NDP, NDST1, NDUFA2, NECTIN2, NECTIN3, NECTIN4, NEDD4, NEDD4L, NEFL, NEK6, NEMP1, NEU4, NEURL3, NEXN, NFAM1, NFATC4, NFE2, NFKB1, NFKB2, NFKBIA, NFKBID, NFKBIZ, NFXL1, NGFR, NHERF2, NHSL1, NHSL2, NIBAN1, NIBAN2, NIBAN3, NICOL1, NID1, NINJ2, NIPAL4, NKAPL, NKD2, NLGN4Y, NLRC4, NLRP12, NMNAT1, NMNAT2, NOCT, NOD2, NOTCH3, NPAS2, NPC2, NPFFR1, NPL, NPPA, NPR3, NPTN, NPTX1, NPW, NQO1, NR4A1, NR4A2, NR4A3, NRG1, NRIP3, NRP1, NRTN, NRXN2, NT5DC2, NT5E, NTAN1, NTRK1, NTRK2, NTSR1, NUDT11, NUDT14, NUMB, NWD2, NXPH3, OAF, OAS2, OAS3, OAZ1, ODAD3, OFD1, OGG1, OLFM1, OLFM2, OLFML2B, OLIG1, OLIG2, OLR1, OPLAH, OPN3, OR13A1, OR52N4, OR9A4, OS9, OSBPL11, OSCAR, OSGIN1, OSM, OTOA, OTOF, OTP, OTUD7A, OTULIN, P2RX1, P2RY14, P2RY2, P2RY6, PACSIN1, PACSIN3, PADI2, PALM2AKAP2, PANX2, PAPSS1, PAPSS2, PAQR4, PAQR5, PARP12, PARP14, PARP9, PAWR, PAX5, PAX8, PBX4, PC, PCBP3, PCDH12, PCDHGC3, PCTP, PDCD1, PDCD1LG2, PDE1B, PDE2A, PDE4B, PDE5A, PDGFA, PDGFC, PDGFRA, PDK4, PDLIM4, PDLIM7, PDPN, PEAK3, PECAM1, PFKFB3, PFN1, PGAP1, PGAP2, PGBD5, PGD, PHC2, PHETA1, PHETA2, PHF23, PHGDH, PHLDA1, PHLDA2, PHLDB2, PHOSPHO1, PI3, PICALM, PID1, PIF1, PIGA, PIK3C2B, PIK3R1, PIK3R5, PIK3R6, PILRA, PIM2, PIM3, PINK1, PIP4P2, PIR, PKD2L1, PKIA, PKM, PKN3, PLA2G15, PLA2G4A, PLA2G7, PLAC8, PLAG1, PLAT, PLAU, PLBD1, PLBD2, PLCB3, PLCD3, PLCXD2, PLD1, PLD2, PLD3, PLD4, PLEK2, PLEKHG1, PLEKHG7, PLEKHH3, PLEKHO1, PLEKHO2, PLIN2, PLIN3, PLIN5, PLOD1, PLPP1, PLPP7, PLPPR2, PLXDC2, PLXNA2, PLXNB2, PLXNB3, PMAIP1, PMFBP1, PMP22, PNKD, PNP, PNRC1, POC1A, POFUT1, POLE4, POLR2L, POR, PPARG, PPBP, PPFIA3, PPFIA4, PPIF, PPM1H, PPM1K, PPM1N, PPP1R15A, PPP1R15B, PPP1R17, PPP1R3G, PPP4R4, PPT1, PRAM1, PRC1, PRCD, PRDM1, PRF1, PRL, PROC, PROCR, PROS1, PRR19, PRRG1, PRRG4, PRRT4, PRSS35, PRSS36, PRSS56, PSAP, PSAT1, PSCA, PSMB9, PSTPIP2, PTAFR, PTCHD1, PTGDS, PTGER3, PTGER4, PTGES, PTGFRN, PTGR1, PTGS1, PTGS2, PTK2, PTK7, PTP4A3, PTPN12, PTPN6, PTPRB, PTPRE, PTPRF, PTPRK, PTPRN, PTX3, PUS10, PUSL1, PXDC1, PXDN, PYCARD, PYCR1, PYGL, QPCT, QSOX1, RAB13, RAB17, RAB31, RAB32, RAB34, RAB3D, RAB3IL1, RAB42, RAB5C, RAB7B, RAC3, RAI14, RAP1GAP2, RAPH1, RASA4B, RASAL1, RASAL2, RASD2, RASGEF1B, RASGRP3, RASGRP4, RASSF4, RBM20, RBM43, RBM47, RBP1, RCAN2, RCBTB2, RCN1, RCN3, RCOR2, RCSD1, RDX, REL, RELB, RENBP, REPS2, RFESD, RFX2, RGL1, RGL2, RGL3, RGMA, RGS1, RGS12, RGS16, RGS19, RGS9, RHBDD2, RHBDL3, RHCG, RHOBTB3, RHOU, RILP, RIN1, RIN2, RIPK2, RIPOR3, RNASE1, RNASE4, RNASE6, RND1, RNF13, RNF130, RNF135, RNF144B, RNF175, RNF19A, RNF207, RNF208, RNF223, RNPEP, ROBO1, RORC, ROS1, RPS6KA1, RPTOR, RPUSD1, RRAD, RSAD2, RSKR, RSPH3, RSPH9, RTL5, RTL8B, RTN1, RTN2, RTN3, RTN4, RTN4R, RTN4RL2, RTP4, RUSC2, RXRA, S100A10, S100A11, S100A12, S100A2, S100A4, S100A6, S100A8, S100A9, S1PR3, SACK1F, SALL3, SALL4, SAMD10, SAMD14, SAMD4A, SAMD9L, SAMHD1, SASH1, SCARA5, SCARB1, SCARB2, SCG5, SCN1B, SCPEP1, SDC1, SDC2, SDC3, SDCBP, SDCCAG8, SDR42E1, SDS, SDSL, SEC14L2, SEMA3C, SEMA3F, SEMA4A, SEMA4B, SEMA6B, SEMA7A, SERF1B, SERPINA10, SERPINB4, SERPINB7, SERPINB9, SERPINE1, SERPINE2, SERPINF2, SERPING1, SERTAD3, SEZ6, SFR1, SFXN5, SGK1, SGMS2, SGPP2, SGSH, SH2B2, SH2D4B, SH3BGRL3, SH3BP2, SH3BP4, SH3RF1, SHANK3, SHB, SHCBP1, SHF, SHISA4, SHOX2, SHROOM3, SHTN1, SIGLEC1, SIGLEC11, SIGLEC12, SIGLEC15, SIGLEC16, SIGLEC7, SIGLEC9, SIK1, SIPA1L1, SIPA1L2, SIRPA, SIRPB1, SIRPB2, SIRPD, SKAP2, SLAMF1, SLAMF7, SLAMF8, SLAMF9, SLC11A1, SLC12A9, SLC15A3, SLC16A10, SLC16A11, SLC16A3, SLC16A5, SLC16A6, SLC19A2, SLC1A3, SLC1A5, SLC1A7, SLC22A1, SLC22A15, SLC22A16, SLC22A4, SLC23A2, SLC25A10, SLC25A19, SLC25A37, SLC26A6, SLC27A2, SLC27A3, SLC28A3, SLC29A1, SLC2A5, SLC30A1, SLC31A1, SLC31A2, SLC35F2, SLC35F6, SLC36A1, SLC37A1, SLC37A2, SLC38A2, SLC38A6, SLC39A4, SLC39A7, SLC39A8, SLC41A2, SLC43A2, SLC44A1, SLC45A3, SLC46A2, SLC49A3, SLC49A4, SLC4A10, SLC4A8, SLC5A11, SLC5A3, SLC66A1, SLC67A1, SLC6A6, SLC6A8, SLC6A9, SLC7A1, SLC7A11, SLC7A5, SLC7A8, SLC8A1, SLC8A3, SLC9A4, SLC9B1, SLC9B2, SLCO2B1, SMAD6, SMARCA1, SMARCB1, SMCO2, SMCO4, SMOX, SMPD3, SMPDL3A, SMTN, SMTNL1, SNAI1, SNAPC1, SNCA, SNRNP25, SNX10, SNX12, SNX24, SNX30, SNX9, SOCS1, SOCS2, SOCS6, SORT1, SOWAHC, SOWAHD, SOX5, SP110, SPACA6, SPATA18, SPATA31H1, SPATC1, SPDYE3, SPI1, SPINK1, SPINK7, SPINT1, SPMIP8, SPNS3, SPP1, SPR, SPRED1, SPRY1, SPTB, SRA1, SRD5A3, SRFBP1, SRGAP1, SRGN, SRL, SRPX, SRXN1, SSTR2, SSTR3, ST14, ST3GAL2, ST3GAL3, ST3GAL4, ST3GAL6, ST6GALNAC4, STAB1, STAC, STAC3, STAP2, STARD4, STAT1, STAT4, STAT5A, STC1, STEAP1B, STOML1, STPG1, STRIP2, STXBP2, STYK1, SULF2, SULT1A1, SUMF1, SUMO3, SUSD1, SV2C, SVEP1, SYK, SYNGR3, SYNPO, SYPL2, SYTL3, TADA3, TAF1D, TAF4B, TALDO1, TAMALIN, TAP1, TAP2, TASL, TAX1BP3, TBC1D12, TBC1D2, TBC1D32, TBC1D8, TBX4, TBXAS1, TCAF2, TCEAL9, TCHH, TCIRG1, TCN2, TDRD6, TEDC2, TENT5C, TFCP2L1, TFEC, TFPI, TFPI2, TG, TGFB1I1, TGFB2, TGFB3, TGFBI, TGM3, TGM5, THAP2, THBD, THBS1, THBS2, THEM5, THEMIS2, TIAM2, TIFA, TIMD4, TIMP1, TIMP2, TIMP3, TINAGL1, TIPE2, TK1, TK2, TKTL1, TLCD3A, TLR1, TLR2, TLR4, TLR5, TLR8, TLR9, TM4SF1, TMC4, TMCC3, TMEM119, TMEM121B, TMEM127, TMEM132A, TMEM140, TMEM144, TMEM150B, TMEM158, TMEM163, TMEM164, TMEM170B, TMEM176A, TMEM176B, TMEM234, TMEM26, TMEM45B, TMEM51, TMEM52B, TMEM53, TMEM64, TMEM86A, TMEM88, TMEM8B, TMEM92, TMPRSS3, TMPRSS6, TMT1A, TMT1B, TMTC1, TMTC2, TNC, TNF, TNFAIP2, TNFAIP3, TNFAIP6, TNFRSF10D, TNFRSF11A, TNFRSF12A, TNFRSF18, TNFRSF1A, TNFRSF21, TNFRSF4, TNFRSF8, TNFRSF9, TNFSF13, TNFSF15, TNFSF4, TNFSF8, TNFSF9, TNIP3, TNNC1, TNNI2, TNNT1, TNNT2, TNS1, TNS3, TNS4, TNXB, TOM1, TOR2A, TOR4A, TOX2, TP53AIP1, TP53I3, TP63, TPD52L2, TPSAB1, TPST1, TRAF1, TRAF4, TREM1, TREM2, TRIB1, TRIB3, TRIM17, TRIM22, TRIM25, TRIM69, TRIM7, TRIP10, TRIP6, TRIQK, TRMT13, TROAP, TRPC1, TRPM4, TRPS1, TSHZ3, TSLP, TSPAN13, TSPO, TSPYL5, TST, TTC16, TTF2, TTYH3, TUBA1B, TUBA1C, TUBB3, TUBB6, TUBE1, TVP23A, TWF2, TXN, TYMP, TYMS, TYROBP, TYW5, UBASH3A, UBD, UBE2L6, UBE2QL1, UBTD1, UBTD2, UBXN11, UCN2, UCP2, UGCG, UGGT2, ULBP1, ULBP2, ULK2, UNC13B, UNC5A, UNC5B, UNC93B1, UPK2, UQCRC1, USP18, USP36, USP43, VASP, VAV3, VCAM1, VCAN, VDR, VEGFA, VENTX, VIM, VMO1, VNN1, VNN2, VPS37C, VPS9D1, VRK2, VSIG10, VSIG4, VSIR, VSX2, VWA7, VWF, WARS1, WAS, WBP1L, WDFY3, WDR27, WIPI1, WLS, WNT10A, XAF1, XCL1, XCL2, XCR1, XIRP1, XRCC1, XRN1, YAP1, YARS1, YES1, ZBED2, ZBTB10, ZBTB16, ZBTB25, ZBTB32, ZBTB47, ZBTB7B, ZC3H11D, ZC3H12C, ZC3H12D, ZC3HAV1L, ZDBF2, ZDHHC23, ZDHHC9, ZEB1, ZEB2, ZFHX2, ZFP36, ZFPM2, ZMYND15, ZNF117, ZNF135, ZNF154, ZNF185, ZNF205, ZNF219, ZNF256, ZNF280B, ZNF280C, ZNF331, ZNF35, ZNF382, ZNF385A, ZNF385C, ZNF415, ZNF433, ZNF438, ZNF441, ZNF460, ZNF462, ZNF467, ZNF501, ZNF502, ZNF503, ZNF511, ZNF521, ZNF525, ZNF550, ZNF571, ZNF610, ZNF683, ZNF697, ZNF703, ZNF710, ZNF737, ZNF804A, ZNF813, ZNF827, ZNF844, ZSCAN18, ZWINT

Column: 41598_2017_8336_MOESM4_ESM.xlsx-Blad1-Table_S4_Differentially_expressed_genes_exclusively_present_in_the_P_aeruginosa_phage_PNM_stimulated_dataset
Caption: Of these 359 differentially expressed genes, 117 were up-regulated whereas 242 were down-regulated (Table **S4**)  Supplementary Table S4
Genes (328): A4GALT, ABCA1, ABHD17C, ABL2, ACO1, ACSL1, ACSL5, ADA, ADAM28, ADAMTS1, ADAMTS14, ADAMTSL4, ADGRA2, ADGRB1, ADTRP, AGRN, ALCAM, ALPK2, AMPD3, APOL4, AQP6, AQP9, ARHGAP31, ARHGEF10L, ARHGEF17, ARL4A, ARNT2, ATOH8, ATP13A3, ATP1B4, BASP1, BCAT1, BMP6, BTG3, C3, CA12, CABP4, CACNA2D3, CAMK1, CASP5, CCL23, CCM2L, CCNE2, CCRL2, CD48, CD82, CDC42EP2, CDC42EP3, CDC42EP5, CDK1, CEP135, CES1, CFP, CH25H, CHI3L1, CHST15, CLEC4D, CLEC4E, CLGN, COXFA4L3, CPM, CREG1, CSNK1E, CTNNBIP1, CTSH, CXCL1, CXCL3, CXCL6, CXCR6, CYSTM1, DCBLD1, DCUN1D3, DDAH1, DENND1B, DENND5A, DGKE, DHCR24, DLC1, DLEU7, DLGAP3, DNER, DTX4, DUSP1, DYSF, EBLN2, EHD1, EIF2AK2, ELK1, ELL, ENTPD7, ERGIC1, ERN1, ETS2, F13A1, FAM110B, FAM124A, FAM131C, FAM167A, FAM20A, FCRL6, FFAR2, FGF2, FJX1, FLT3, FMN1, FMNL2, FMO5, FNDC3B, FNIP2, GATM, GJA1, GLIS3, GPR137B, GPR157, GPR84, GSDME, HAS1, HBEGF, HCK, HELB, HLA-DMA, HLA-DMB, HLA-DRB1, HLX, HRH1, HRH2, HS3ST3B1, HTRA3, HYDIN, IER5, IGFN1, IL36B, IRAK3, IRF7, IRS2, ITGA6, ITGAM, ITGB3, ITIH1, KANK1, KCNG1, KCNH4, KCP, KL, KNDC1, KREMEN1, KRT86, L1CAM, LAD1, LARP6, LCP2, LDLRAD3, LGALS3BP, LIF, LILRA1, LILRA3, LILRB1, LIMK2, LONRF3, LPAR6, LRCH3, LRP12, LRRC3, LRRC38, LY6E, LY86, LYN, LYPD3, MAFA, MAP3K4, MAP4K4, MAP7, MARCKS, MB21D2, MCEMP1, MCTP1, MEFV, MEIS3, MGLL, MMP14, MN1, MPZL1, MSANTD3, MSC, MT1E, MT1F, MT1G, MT1H, MT1M, MT2A, MTF1, MTHFS, MYLK, MYO1G, NAB1, NAMPT, NANOS3, NCR3, NEFH, NFE2L2, NINJ1, NKD1, NKX3-1, NLRP3, NME1, NMUR1, NPHS1, NR6A1, NTSR1, NXPH4, OAF, OSGIN2, OSMR, P2RY2, PALM2AKAP2, PANX1, PAPLN, PAPSS2, PCSK6, PHACTR1, PLAGL2, PLAUR, PLCB1, PLGRKT, PLK3, PLPP3, PLSCR1, PMEPA1, PNKD, PNPLA1, PNPLA8, PPP4R2, PRR16, PRSS23, PTAFR, PTGIR, QPCT, RAB31, RAB37, RABGEF1, RADIL, RASD1, RETN, RFX8, RNF169, S100B, S1PR3, SBSN, SCARF1, SCG5, SEMA3C, SERPINA1, SERPINB2, SERPIND1, SESN2, SGIP1, SH3PXD2B, SIAH3, SIGLEC14, SIGLEC5, SLC16A10, SLC22A15, SLC24A3, SLC24A4, SLC2A6, SLC30A4, SLC7A7, SLCO4A1, SLFN5, SMPDL3A, SMTN, SOCS3, SOD2, SOWAHC, SPARC, SPATC1, SPRED3, SPRY2, SPSB1, SPTBN5, SRC, ST6GALNAC2, STARD8, STC2, STEAP1, STEAP3, STON2, STX11, SUSD6, SYN1, TBC1D16, TBC1D30, TBC1D7, TBC1D9, TBX3, TCEAL9, TDRD9, TGFA, TJP2, TM4SF19, TMEM132A, TMEM255B, TMEM38B, TMEM44, TMEM54, TNFRSF6B, TNIP1, TNNT2, TP53INP2, TRAF3IP2, TRIM36, TRIM56, TRPM2, TRPV4, UPB1, VAC14, WLS, WNK2, WNT5A, XKR9, YBX3, ZBED2, ZBED3, ZC3H12A, ZDHHC19, ZFP92, ZP3, ZSWIM4
